Paper: PMC6250721 (part 3 of 3)
Source: Rummagene, which extracts columns of genes from supplementary tables. Genes are given as human symbols even where the study used another organism, and not in the table's order.

Column: 41467_2018_7261_MOESM7_ESM.xlsx-PCA_top_genes-PC5
Caption: differentiation while PC2 associated with epithelial-to-mesenchymal transition (EMT) (Supplementary Figure 6a-d and Supplementary Data **3**)  Supplementary Data 3
Genes (1871): AASS ABCB7 ABCC5 ABCD4 ABHD3 ABI1 ABLIM1 ABLIM3 ABTB3 ACAA2 ACAT1 ACKR3 ACO2 ACOT2 ACOT7 ACOT9 ACSL4 ACTB ACTR3 ADAM10 ADAM12 ADAM19 ADAMTS1 ADAMTS12 ADAMTS6 ADD3 ADGRA3 ADGRG1 ADGRG6 ADI1 ADNP ADPRM AEBP2 AFMID AGO1 AGO2 AGO3 AGTRAP AHSA1 AJUBA AK4 AKAP1 AKAP12 AKAP8 AKIRIN1 AKR1B10 AKR1C1 AKR1C2 AKT3 ALCAM ALDH16A1 ALDH1A3 ALDH1B1 ALDH3A1 ALDH6A1 ALDOA ALG3 ALG6 ALYREF AMIGO2 AMN1 AMTN ANAPC11 ANAPC7 ANKEF1 ANKH ANKRD1 ANKRD10 ANKRD29 ANKRD40 ANKRD50 ANKRD54 ANKRD55 ANKUB1 ANO1 ANP32E ANTXR1 ANXA10 ANXA8L1 AOX1 AP1M2 AP1S2 AP2M1 AP3M2 AP5M1 AP5S1 APH1B APIP APOBEC3B APOBEC3C APOL2 APOL6 APOO APPL2 APRT AQP3 ARB2A AREG ARF5 ARF6 ARGLU1 ARHGAP1 ARHGAP42 ARL14 ARL14EP ARL15 ARL16 ARL4D ARMC9 ARMCX3 ARNT ARPC4 ARPP19 ASB1 ASF1A ASF1B ASNS ASS1 ATAD5 ATF2 ATF3 ATL2 ATL3 ATM ATP11C ATP1B1 ATP2B4 ATP2C2 ATP5F1A ATP5MC1 ATP6V0B ATP6V1A ATP6V1C1 AUNIP AURKAIP1 B3GNT5 B4GALT1 BABAM1 BACH1 BAG1 BAG3 BAG4 BAG6 BARD1 BASP1 BBIP1 BCAT1 BCKDHB BCKDK BCL10 BCL11A BCL11B BCL2L13 BDKRB1 BDNF BDP1 BEX5 BICC1 BICRAL BIK BIRC3 BIRC5 BLCAP BLOC1S3 BLVRB BMAL2 BMP2 BMP7 BNIP1 BNIP2 BOD1 BORA BPGM BPNT1 BRAF BRCA1 BRD2 BRD3 BRD8 BRI3 BRI3BP BROX BSG BST2 BTBD9 BUB1 C1GALT1C1 C1R C3 CA12 CA2 CAAP1 CACUL1 CADM1 CALB1 CALHM2 CALML3 CAMK2D CAMK2N1 CAP1 CAP2 CAPG CAPN1 CAPZA1 CARD10 CARD16 CARMIL1 CASP10 CASP2 CAV2 CBFB CBR1 CBR4 CBX5 CBX6 CCBE1 CCDC12 CCDC124 CCDC137 CCDC152 CCDC171 CCDC43 CCDC80 CCDC82 CCDC88A CCL2 CCL20 CCL26 CCL28 CCN1 CCN2 CCN5 CCN6 CCNA1 CCNC CCND1 CCNE2 CCNF CCNG1 CCNH CCNL2 CCPG1 CD109 CD163L1 CD37 CD47 CD59 CD74 CD9 CDA CDC14A CDC20 CDC25B CDC37L1 CDC42 CDC42EP1 CDC42EP3 CDC42SE2 CDC45 CDC6 CDCA5 CDCP1 CDH1 CDH2 CDH3 CDK1 CDK15 CDK5 CDK6 CDK7 CDK9 CDKL1 CDR2L CDS2 CDV3 CENPH CENPM CENPV CEP126 CEP20 CEP41 CEP78 CEP97 CERS5 CES2 CFAP263 CFI CGAS CGRRF1 CHIC2 CHKA CHMP1A CHMP2B CHN1 CHP1 CHRAC1 CKB CKMT1A CKMT1B CLCA2 CLDN1 CLDN7 CLK4 CLOCK CLPP CLTB CMTM3 CNEP1R1 CNN2 CNOT4 CNOT9 CNP CNTN1 COG8 COL17A1 COL1A1 COL6A1 COL8A1 COLGALT1 COMMD5 COMMD6 COMT COPE COQ4 COX11 COX18 COX6B2 COX7A1 CPA4 CPED1 CPNE1 CPNE8 CPS1 CPVL CRABP2 CRB3 CRBN CREG2 CRIP2 CRK CRKL CRLF3 CROT CRYZ CRYZL1 CSE1L CSNK1A1 CSNK2A1 CSNK2A2 CST3 CSTA CTH CTHRC1 CTNNB1 CTNND1 CTSB CTSD CTSF CTSV CTTN CUL3 CUL4B CUTA CUTC CUX1 CWC15 CWC22 CWF19L1 CWF19L2 CXADR CXCL2 CYB5A CYBRD1 CYLD CYP24A1 CYP4V2 DAB2 DAPP1 DBNL DBT DCAF6 DCLRE1C DCTN5 DCTPP1 DCUN1D1 DCUN1D3 DDAH1 DDB2 DDHD2 DDI2 DDIT3 DDIT4 DDRGK1 DDX10 DDX43 DDX49 DDX56 DDX60 DECR1 DEDD DENND2C DENND6A DESI1 DFFA DGCR6L DGCR8 DGKH DHDDS DHPS DHRS3 DHTKD1 DIAPH2 DIAPH3 DIO2 DIPK1A DIS3L DKK3 DLC1 DLX3 DNAJA2 DNAJB1 DNAJC15 DNAJC16 DNAJC3 DNAJC9 DNAL1 DNASE2 DNER DNMBP DNPH1 DOCK10 DOCK5 DPYD DR1 DRAM1 DRAP1 DRC8 DSC2 DSC3 DSG2 DSG3 DSN1 DTD2 DTNBP1 DTWD1 DTX2 DTX3L DTYMK DUOX1 DUOXA1 DUS1L DUS2 DUSP1 DUSP23 DUSP5 DUSP7 DUT DZANK1 E2F2 EAF1 EBI3 EBP ECHS1 ECI2 EDEM1 EDEM3 EDF1 EDIL3 EEF1AKMT1 EFCAB14 EFEMP1 EFEMP2 EFHC1 EFNA5 EFNB1 EHF EIF1AD EIF1AY EIF1B EIF2S3 EIF3C EIF3G EIF4E3 EIF4EBP1 EIF4EBP2 EIF5A EIF5A2 EIPR1 ELK4 ELOF1 ELOVL1 ELOVL4 ELOVL6 ELP6 EMB EML4 EMP2 EMP3 ENAH ENC1 ENO1 ENO2 ENTPD3 ENTPD6 EOGT EPAS1 EPG5 EPPK1 EPSTI1 ERAL1 ERCC8 EREG ERI3 ERLIN2 ERO1A ERV3-1 ERVMER34-1 ESCO2 ESD ESR1 ESRP1 ETFRF1 ETNK1 ETV3 EVA1A EXO1 EXOSC3 EXOSC4 EXOSC5 EXOSC6 EYA3 EZH2 F11R F2R F2RL2 F3 FABP5 FAHD1 FAHD2B FAM117B FAM135A FAM167A FAM234B FAM25C FAM76A FAM76B FANCD2 FANCI FAR2 FARSA FASTKD4 FASTKD5 FAT2 FBLIM1 FBLN2 FBN1 FBXO32 FBXO36 FBXO42 FBXO46 FBXW2 FBXW7 FCGRT FECH FEM1B FERMT1 FGFBP1 FKBP10 FKBP1A FKBP9 FLAD1 FLII FLOT1 FLRT2 FLRT3 FMO4 FN1 FNIP1 FNTA FOCAD FOLR1 FOSB FOXF1 FOXK1 FRMD4B FRMD6 FRMD8 FTL FUBP1 FUCA1 FUNDC1 FUT1 FXYD3 FXYD5 FYCO1 FZD6 FZD7 G0S2 G6PC3 GABARAP GABPB2 GADD45GIP1 GAL3ST4 GALE GALK2 GALNT10 GALNT12 GALNT3 GALNT5 GAN GAREM1 GAST GATAD2A GBP6 GCA GCAT GCLM GDAP1 GDAP2 GET3 GFOD1 GFPT2 GGCT GID8 GINM1 GINS1 GINS2 GJB2 GJB3 GJB5 GJB6 GLO1 GLRX GLRX5 GLT8D2 GLTP GLUL GM2A GMPS GNAI1 GNAT2 GNG10 GNG11 GNGT1 GOLGA3 GOLIM4 GOLPH3L GPATCH11 GPATCH2 GPBP1L1 GPCPD1 GPI GPR108 GPR157 GPR22 GPR82 GPR87 GPRC5B GPS1 GPX2 GPX4 GRB14 GRHL2 GRHPR GSDMC GSR GSTCD GSTK1 GSTP1 GTF2A1 GTF2E1 GTF2F1 GTF2H2 GTF2H2C GTF2H3 GTF2H5 GTPBP3 GUCD1 H1-4 H1-5 H2AC6 H2AC8 H2BC11 H2BC12 H2BC15 H2BC21 H3C4 H4C3 H4C8 HAS2 HAS3 HAUS5 HAUS8 HCAR2 HDAC1 HECA HEG1 HELLS HEMK2 HENMT1 HEPHL1 HERPUD2 HES1 HEXB HINT2 HIPK3 HK2 HKDC1 HLA-DQB1 HM13 HMBS HMCES HMGN2 HMOX2 HMSD HNRNPA0 HNRNPH1 HOGA1 HOMER2 HOMEZ HOOK2 HORMAD1 HOXA3 HPCAL1 HS3ST1 HSCB HSD17B10 HSD17B6 HSH2D HSPA4L HSPB1 HSPBAP1 HTRA1 HYLS1 HYOU1 ID3 IDH3B IDI1 IER5 IFI27 IFI27L1 IFI44 IFI44L IFI6 IFIT1 IFIT3 IFITM1 IFITM2 IFNGR2 IFT46 IGBP1 IGF1R IGF2BP3 IGFBP4 IGFBP6 IGFBP7 IL13RA2 IL18 IL1B IL1RAPL1 IL1RN IL20RB IL31RA IL32 IL33R IL4R IL6 IL6ST IL7R IMP3 INO80D INPP5B INSIG2 INTS2 INTU IQANK1 IQGAP3 IRF2BP2 IRF2BPL IRF6 ISG15 ISG20L2 ITGA6 ITGAV ITGB4 ITGB5 ITGB8 ITPA ITPK1 ITSN2 JAG1 JMY JOSD1 JPT1 JUN JUP KANSL1 KAT7 KBTBD3 KCNK1 KCTD1 KCTD9 KIAA0040 KIAA1671 KIF11 KIF14 KIF16B KIF18B KIF22 KLF3 KLF6 KLF9 KLHL12 KLHL30 KLHL5 KLHL7 KLK10 KLK11 KLK6 KLK7 KLK8 KLLN KMT2A KMT2C KMT2E KMT5A KMT5B KNSTRN KNTC1 KPNA6 KPNA7 KREMEN1 KRT13 KRT14 KRT15 KRT16 KRT17 KRT19 KRT5 KRT6A KRT6B KRT6C KRT7 KRT81 KRTCAP2 KRTCAP3 KXD1 KYNU L1CAM LACC1 LACTB LAD1 LAMA1 LAMA3 LAMB1 LAMC2 LAMTOR3 LANCL1 LARP4B LARP6 LAYN LCLAT1 LCN2 LCOR LCP1 LCTL LDAF1 LETM1 LETM2 LGALS7B LGALSL LGMN LHFPL2 LIMCH1 LIN7C LIPH LNPK LONP1 LONP2 LOX LOXL2 LPAR6 LPGAT1 LPIN1 LPIN2 LPIN3 LRATD2 LRRC1 LRRC69 LRRC8A LSM12 LSM4 LSM7 LSR LTB4R LUC7L LUM LURAP1L LY6D LY6E LY96 LYPD3 LYPLA1 LYPLA2 LYRM1 LYSET LYSMD1 MACC1 MACROH2A2 MAD1L1 MAD2L2 MAF MAGED1 MAGED2 MAGOH MAK16 MAL2 MALL MAML2 MANSC1 MAP1B MAP2K2 MAP3K5 MAP3K7CL MAPK1IP1L MARCKS MARVELD2 MARVELD3 MAST3 MAST4 MBOAT1 MBOAT2 MCAM MCC MCEE MCFD2 MCM3 MCM4 MCM5 MCM6 MCM7 MCTP1 MCTS1 MDM2 MEAK7 MED30 MELK METAP1 MEX3D MFAP5 MFN1 MGME1 MGMT MICA MICALL1 MIDEAS MIDN MIEF1 MIER1 MIMS1 MIMS2 MIS12 MIS18A MISP MKKS MKNK1 MLLT11 MLLT6 MMD MMP2 MMS22L MOB1A MOB3A MOB3B MOCS3 MOSPD1 MPC2 MPDU1 MPG MPLKIP MPP7 MPV17L2 MPZL1 MPZL3 MRM2 MROH1 MRPL11 MRPL28 MRPL34 MRPL37 MRPL39 MRPL4 MRPL41 MRPL49 MRPL52 MRPL55 MRPL58 MRPS15 MRPS2 MRPS26 MRPS34 MRTFB MSANTD3 MSC MSI2 MSRB1 MSRB3 MT1A MT1M MTA2 MTFMT MTG2 MTIF3 MTMR11 MTPAP MVB12A MVP MX1 MXRA7 MYBL2 MYH10 MYL12A MYO19 MYO1E MZT1 NAA15 NABP2 NADK2 NASP NAV1 NBPF10 NBPF9 NCKAP5 NCOA3 NCS1 NDC1 NDC80 NDE1 NDFIP2 NDRG1 NDUFA8 NDUFAB1 NDUFAF4 NDUFB10 NDUFB7 NDUFC2 NDUFV2 NDUFV3 NECTIN1 NECTIN4 NEDD1 NEFL NEFM NEK6 NELFCD NEMP1 NET1 NEU1 NEXN NF2 NFATC2IP NFE2L3 NFIA NFKB1 NGRN NHERF1 NHLRC2 NHSL1 NIPAL1 NIPSNAP1 NKIRAS2 NKX3-1 NME4 NME6 NMNAT2 NMRAL1 NMU NNMT NNT NOC2L NOCT NOL12 NOL9 NONO NOTCH2 NPEPPS NR2C2AP NR2F2 NR3C1 NR6A1 NREP NRG1 NRG4 NRIP3 NSFL1C NSG1 NT5C3A NT5DC3 NTAN1 NTHL1 NTN4 NUAK1 NUCB2 NUDC NUDT1 NUDT19 NUDT2 NUP155 NUP42 NUP43 NUP50 NUP62 NUSAP1 NXN NXT1 OAS1 OASL OAZ1 OCIAD2 OCLN ODC1 OGN OLFML2A OMD OPTN ORC6 ORMDL1 OSTF1 OTUD1 OTUD3 OTUD6B OTUD7B OXR1 PAFAH1B2 PAICS PALMD PAM PAN3 PANK2 PAPLN PAPSS1 PAQR7 PARD6B PARN PARP6 PARP9 PARVA PATJ PAX6 PCBD2 PCID2 PCK2 PCLAF PCMTD2 PCNA PCNX4 PCSK5 PDE4D PDE4DIP PDGFA PDHX PDK1 PDLIM1 PDPN PDS5B PDZD8 PEA15 PEDS1 PER2 PER3 PERP PFDN1 PFDN4 PFKFB2 PFN2 PGAM1 PGAM5 PGGT1B PGLS PGM2 PGRMC2 PHACTR2 PHB1 PHC3 PHF5A PHKB PHKG2 PHLDA1 PHYHD1 PIAS2 PIBF1 PID1 PIGN PIGV PIGW PIK3C2B PIP4K2A PIP4P2 PIR PITPNA PKM PKP1 PLA2G4A PLAAT3 PLAAT4 PLAC8 PLAT PLAU PLAUR PLCB4 PLEKHA1 PLEKHA3 PLIN3 PLK2 PLPP2 PLPP5 PLS1 PMAIP1 PMM2 PMP22 PMPCA PNLIPRP3 PNPO POC5 POGLUT1 POGLUT3 POLDIP2 POLE2 POLG2 POLK POLR1G POLR1H POLR2D POLR2E POLR3E POLR3K POP7 POPDC3 PPIC PPIE PPM1H PPME1 PPP1CA PPP1CB PPP1R14C PPP1R15B PPP2R2C PPP3CA PPP4C PPP4R1 PPP6R3 PRCP PRDX2 PRELID3B PRIM2 PRKCA PRMT3 PRNP PROCR PROM2 PRP4K PRPS2 PRR11 PRR4 PRRG4 PRSS23 PRTFDC1 PRXL2A PRXL2C PSD4 PSMB4 PSMB9 PSMD11 PSMD12 PSMD5 PSME3 PSMF1 PSMG3 PSORS1C1 PSPH PSTPIP2 PTAFR PTBP3 PTEN PTGFRN PTGR1 PTK2 PTP4A1 PTPN4 PTPRR PTPRS PTPRZ1 PTX3 PUF60 PUS3 PUS7 PYCARD PYCR1 PYGL QKI QRICH1 R3HDM2 R3HDM4 RAB12 RAB1B RAB21 RAB22A RAB25 RAB31 RAB33B RAB38 RAB3D RAB8A RABEP1 RABL2B RAC2 RAD23A RAD51 RAD52 RAET1G RAI14 RALB RALBP1 RANBP1 RAP1GDS1 RAP2B RAP2C RAPGEFL1 RARG RASSF3 RASSF6 RBBP5 RBL1 RBM28 RBM6 RBM7 RCC2 RCN1 RDH10 REEP3 REL RER1 RETREG3 REXO2 RFC2 RFC5 RFFL RFXANK RGMB RHOB RHOBTB3 RIDA RIGI RIN2 RIOK2 RIOK3 RMI1 RNASE7 RNASEH1 RNASEH2A RNF144B RNF152 RNF168 RNF217 RNF24 RNF4 RO60 ROGDI RPAIN RPL22L1 RPL23 RPL26 RPL36A RPL39L RPL8 RPP40 RPRD1B RPS19BP1 RPS4Y1 RPS6KB2 RPSA RRAS RRM2 RTCA RUNX2 RUSC1 RWDD2B S100A14 S100A16 S100A2 S100A4 S100A8 S100A9 S100P SAA1 SACK1A SACK1B SACK1F SACS SAMD8 SAMD9 SAMM50 SAR1A SAYSD1 SC5D SCAMP2 SCD5 SCEL SCG2 SCG5 SCGB1D1 SCML1 SCNN1A SCRN3 SDC1 SDC4 SDCBP SDCBP2 SDE2 SEC14L1 SEC22B SEC24D SEH1L SELENOM SEMA3C SENP5 SERINC2 SERPINB13 SERPINB2 SERPINB5 SERPINE2 SESN3 SET SETD3 SF3B4 SFN SFR1 SFT2D2 SFXN1 SGPL1 SH2D3A SH2D4A SH3BGRL2 SH3BGRL3 SH3RF1 SH3YL1 SHANK2 SIAH1 SIGMAR1 SIKE1 SINHCAF SIRT7 SIVA1 SKA1 SKA2 SKAP2 SKIL SKP2 SLC12A2 SLC18A2 SLC25A17 SLC25A32 SLC25A37 SLC25A39 SLC25A51 SLC2A1 SLC2A3 SLC2A9 SLC30A7 SLC35E1 SLC35E3 SLC35F2 SLC35F5 SLC35F6 SLC38A5 SLC38A6 SLC39A11 SLC39A4 SLC39A9 SLC44A1 SLC44A5 SLC48A1 SLC4A11 SLC50A1 SLC51A SLC52A3 SLC68A1 SLC71A2 SLC7A5 SLC7A8 SLCO3A1 SLF1 SLFN11 SLPI SLX4IP SMAD2 SMARCA1 SMIM12 SMIM14 SMIM20 SMIM22 SMU1 SMURF1 SNAPC1 SNAPIN SNCG SNF8 SNRNP25 SNRNP40 SNRPB SNTB2 SNX2 SNX24 SNX27 SNX5 SOCS2 SOCS5 SOD2 SORT1 SOWAHC SOX15 SOX7 SOX9 SP4 SPAG16 SPARC SPC24 SPESP1 SPINT1 SPINT2 SPOCK1 SPPL2A SPRR1A SPRR1B SPRY2 SPTLC1 SPTLC3 SQOR SRD5A1 SRFBP1 SRGN SRPRB SRSF2 SRSF6 SS18 SSBP2 SSH1 SSNA1 ST6GALNAC2 STAM STAP2 STARD13 STARD4 STAT2 STC1 STC2 STEAP1 STEAP1B STEAP2 STK17B STK35 STOM STOML2 STON2 STRIP1 STRIP2 STRN3 STX10 STX3 STYX STYXL1 SUDS3 SUGT1 SULF2 SULT1A1 SULT1E1 SUMF2 SURF1 SURF2 SYCP2 SYK SYNGR1 SYNGR2 SYPL1 TACC1 TACSTD2 TAF13 TAF9 TAF9B TAGLN TAGLN2 TANGO2 TAPBP TARS2 TASOR TASP1 TBC1D15 TBC1D22A TBC1D24 TBC1D4 TBL1XR1 TCEAL4 TCN2 TCTN2 TECR TENM2 TERF2 TES TFAP2C TFPI TGFB2 TGFBR2 TGM2 THAP5 THBS1 THOC3 THOC5 THRAP3 THSD4 THUMPD1 TIGD2 TIMM13 TIMM8B TIMM9 TIMP1 TIMP2 TIMP3 TINAGL1 TINCR TK1 TKT TLCD5 TLE3 TLE4 TLK1 TM9SF2 TMBIM1 TMCC1 TMED2 TMED4 TMEM128 TMEM134 TMEM141 TMEM144 TMEM14B TMEM150C TMEM154 TMEM156 TMEM167A TMEM177 TMEM205 TMEM209 TMEM216 TMEM219 TMEM223 TMEM248 TMEM256 TMEM33 TMEM41B TMEM50B TMEM97 TMEM98 TMPRSS11D TMPRSS11E TMSB15B TMTC3 TMX1 TNC TNFAIP2 TNFAIP3 TNFRSF10A TNFRSF11B TNFRSF12A TNFRSF9 TNFSF10 TNNT1 TNPO2 TNRC6B TNS3 TNS4 TOB1 TOB2 TOM1L1 TOMM22 TOPORS TOR1A TOR1AIP1 TOR1AIP2 TP63 TPD52L1 TPM2 TPM4 TPP1 TRA2A TRAF3IP2 TRAM2 TRAP1 TRAPPC2 TRIB1 TRIM29 TRIM35 TRIM44 TRIM45 TRIM5 TRIM55 TRIM59 TRIM8 TRIML2 TRIO TRIP4 TRMT10B TRMT6 TRUB2 TSACC TSC1 TSEN15 TSNAX TSPAN8 TSPO TSPYL1 TTC22 TTC3 TTC32 TTC39B TTC39C TTK TTLL12 TUBA1A TUBA1B TUBA1C TUBA4A TUBB4B TUBB6 TUBG1 TUFM TUFT1 TULP4 TUSC3 TWF1 TXLNA TXNIP TXNL4B TYSND1 UACA UBA52 UBA6 UBAC2 UBE2B UBE2C UBE2D4 UBE2G1 UBE2G2 UBE2W UBL7 UBOX5 UCP2 UEVLD UFD1 UFSP2 UGDH UHRF1 UQCRC1 USP16 USP18 USP22 USP31 UTP25 UTP4 UTRN UVRAG VAMP5 VAT1 VAV3 VCL VEGFB VEGFC VGLL4 VIM VMA21 VMP1 VPS53 VPS72 VPS9D1 VSIG10 VSNL1 WBP1L WDR18 WDR35 WDR36 WDR55 WDR76 WEE1 WHAMM WLS WNT3 WNT7A WSB2 WTAP WWOX XPNPEP3 XRCC2 XTBD1 XYLT2 YAP1 YES1 YIF1A YIPF6 YPEL5 YWHAE YWHAZ ZBED11 ZBTB10 ZBTB14 ZBTB21 ZBTB25 ZBTB38 ZBTB4 ZC3H12C ZC3H15 ZC3H4 ZC3HAV1 ZCCHC9 ZDHHC12 ZDHHC13 ZDHHC2 ZEB1 ZEB2 ZFAND5 ZFP36L2 ZFP90 ZFPM2 ZFYVE21 ZHX2 ZNF101 ZNF117 ZNF121 ZNF160 ZNF165 ZNF207 ZNF22 ZNF226 ZNF232 ZNF239 ZNF260 ZNF28 ZNF281 ZNF286A ZNF302 ZNF32 ZNF326 ZNF430 ZNF432 ZNF451 ZNF468 ZNF480 ZNF528 ZNF562 ZNF567 ZNF639 ZNF680 ZNF75A ZNF791 ZNF816 ZNF83 ZNF880 ZNG1F ZNHIT1 ZP3 ZRSR2 ZSWIM1 ZWINT

Column: 41467_2018_7261_MOESM7_ESM.xlsx-PCA_top_genes-PC6
Caption: differentiation while PC2 associated with epithelial-to-mesenchymal transition (EMT) (Supplementary Figure 6a-d and Supplementary Data **3**)  Supplementary Data 3
Genes (1895): AAMDC AAR2 AASDH AASS ABCA1 ABCF3 ABHD3 ABI2 ABL1 ABT1 ACAA2 ACADM ACAT2 ACKR3 ACOT7 ACOT8 ACOT9 ACTB ACTN1 ACTN4 ACTR6 ACYP1 ADA ADAM12 ADAM8 ADAMTS12 ADD3 ADGRG1 ADM ADRM1 AFG2A AFMID AGO1 AGPAT2 AGR2 AGTRAP AHCYL1 AHI1 AHNAK2 AIMP2 AIP AKR1B1 AKR1C1 AKR1C3 AKT1 ALDH6A1 ALDH7A1 ALDOA ALG1 ALG3 ALG6 ALG8 ALKBH3 ALKBH7 ALYREF AMIGO2 AMOTL1 AMOTL2 AMZ2 ANAPC10 ANGPTL4 ANKRD36 ANLN ANP32E ANXA10 ANXA8L1 AP1M2 AP1S2 AP3D1 AP5Z1 APAF1 APIP APOBEC3B APOL2 APRT AQP3 AREG ARF1 ARF5 ARFGAP1 ARFGAP2 ARFIP2 ARFRP1 ARHGAP11A ARHGAP11B ARHGAP19 ARHGAP26 ARHGEF10 ARHGEF18 ARHGEF39 ARID4A ARL14 ARL3 ARL6IP1 ARMC1 ARPC1B ARPC4 ARRDC1 ARRDC3 ARSB ASCC2 ASF1B ASH2L ASL ASPM ATAD2 ATAD5 ATF3 ATG13 ATG4C ATM ATP1B1 ATP2B1 ATP5F1D ATP5PD ATP5PO ATP6V0B ATP6V0D1 ATP8B3 ATPSCKMT AUNIP AUP1 AURKA AURKAIP1 AURKB AVEN AXL B3GNT3 B4GALT2 B4GALT3 BAD BAG1 BAG2 BAG6 BAIAP2 BAIAP2L1 BARD1 BBIP1 BCAS4 BCAT2 BCKDHB BCKDK BCL2L1 BET1L BID BIK BIN3 BIRC2 BIRC3 BIRC5 BLCAP BLM BLOC1S5 BLVRA BMP1 BNC1 BNIP2 BOD1L1 BORA BRCA1 BRCA2 BRD8 BRI3 BRIP1 BRMS1 BSG BTN3A2 BUB1 BUB1B BUB3 C1GALT1C1 C2CD3 CABYR CADM1 CALB1 CALCOCO2 CALM2 CALML3 CALML5 CAMK2D CAPG CAPN1 CAPS2 CARD10 CARD8 CARS1 CAT CAV2 CAVIN3 CBFB CBR4 CBX1 CBX5 CCDC117 CCDC12 CCDC124 CCDC138 CCDC14 CCDC15 CCDC150 CCDC163 CCDC18 CCDC28A CCDC34 CCDC43 CCDC51 CCDC66 CCDC77 CCDC82 CCDC90B CCM2 CCN6 CCNA2 CCNB1 CCNB2 CCND2 CCNDBP1 CCNF CCNG1 CCNH CCP110 CCSAP CCSER2 CD151 CD276 CD2BP2 CD320 CD81 CD82 CD9 CD99 CDC20 CDC23 CDC25B CDC25C CDC27 CDC37 CDC42EP2 CDC42SE1 CDC42SE2 CDC45 CDC50B CDC6 CDC7 CDCA2 CDCA3 CDCA5 CDCA8 CDH1 CDH2 CDH3 CDK1 CDK14 CDK15 CDK2AP2 CDK5RAP2 CDK9 CDKN2A CDKN3 CENPA CENPC CENPE CENPF CENPH CENPI CENPK CENPL CENPM CENPN CENPO CENPQ CENPW CEP104 CEP120 CEP128 CEP135 CEP152 CEP192 CEP290 CEP41 CEP43 CEP44 CEP55 CEP57 CEP57L1 CEP63 CEP70 CEP78 CEP85 CEP89 CEP97 CERS2 CETN3 CFL2 CGAS CGB5 CGRRF1 CHAF1A CHCHD2 CHCHD5 CHCHD6 CHEK1 CHEK2 CHID1 CHMP1A CHMP1B CHMP6 CHPF CHRAC1 CHRNB1 CIAO2B CIB1 CIBAR1 CIP2A CISD3 CIT CKAP2 CKAP2L CKAP5 CKLF CKS1B CKS2 CLDN1 CLDN7 CLEC2B CLPP CLSPN CLTB CLUH CMBL CMC2 CNBP CNEP1R1 CNN2 CNOT12 CNOT9 CNPY3 CNTLN CNTRL COG2 COL17A1 COL4A2 COMMD10 COMMD5 COMMD7 COMT COPE COPG1 COPS4 COPS7A COPS8 COQ4 COQ5 COX10 COX17 COX5B CPAP CPNE8 CPSF1 CPSF3 CPT1A CRIP2 CRISPLD2 CRYZL1 CSE1L CSK CSNK1G3 CSRP1 CSRP2 CST3 CST6 CSTA CSTB CTNNBIP1 CTSA CTSB CTSD CUEDC2 CUTC CWF19L1 CWF19L2 CXCL1 CXCL16 CXCL2 CYB5R1 CYBA CYFIP1 CYP24A1 CYP51A1 CYSTM1 DAP DBF4 DBF4B DBNL DCAF4 DCK DCLRE1A DCLRE1C DCP2 DCTN5 DCUN1D4 DDA1 DDAH1 DDIT4 DDOST DDR1 DDX27 DDX28 DDX31 DDX3Y DDX49 DDX56 DDX60 DECR1 DEF8 DEK DEPDC1 DEPDC1B DEPDC4 DESI1 DGCR6L DGKA DHFR DHPS DHRS3 DHRS7 DHTKD1 DHX40 DIAPH3 DIO2 DKK1 DLGAP4 DLGAP5 DLK2 DMC1 DNA2 DNAAF10 DNAJA4 DNAJB12 DNAJB14 DNAJB4 DNAJC5 DNER DNPH1 DNTTIP1 DOLK DONSON DPH2 DPP9 DPYSL2 DRG2 DSCC1 DSN1 DSP DTD1 DTL DUS1L DUSP1 DUSP14 DUSP7 DYNC2H1 DYNC2LI1 DYRK1A DZANK1 DZIP3 E2F2 E2F4 E2F7 E2F8 ECE2 ECHS1 ECI2 ECSIT ECT2 EDEM2 EDF1 EDIL3 EED EEF1AKMT3 EFCAB11 EFCAB7 EFHC1 EFHD2 EFNA1 EFNA5 EFNB1 EFNB2 EGR1 EHD1 EI24 EIF1AD EIF2AK2 EIF2B1 EIF3B EIF3C EIF3G EIF4EBP1 EIF4G1 EIF6 ELAC2 ELAVL2 ELMOD3 ELOB ELOF1 ELOVL1 ELOVL5 ELOVL6 EMC6 EME1 ENTPD6 ENTR1 EPG5 EPHA2 EPS8 ERCC6L ERCC8 EREG ERI2 ERICH1 ERLIN1 ESCO2 ESPL1 ESRP2 ETHE1 EXO1 EXOSC4 EXOSC5 EXOSC8 EXOSC9 EXPH5 EXTL2 EYA3 EZH2 F2RL1 FADS1 FAHD1 FAHD2A FAM111A FAM111B FAM161A FAM168B FAM171B FAM222B FAM229B FAM234B FAM32A FANCB FANCD2 FANCI FANCL FANCM FARSA FARSB FASTK FASTKD4 FBLIM1 FBXL4 FBXO36 FBXO48 FBXO5 FBXO6 FBXW5 FEN1 FEZ1 FGFBP1 FIGN FIGNL1 FIS1 FJX1 FLAD1 FLII FLNB FLYWCH2 FN1 FN3KRP FNIP1 FOS FOSB FOXK1 FOXM1 FOXRED2 FPGS FRMD8 FSCN1 FST FSTL1 FTH1 FUT8 FXYD3 FYRD1 G2E3 GABPB2 GADD45GIP1 GALE GALNT5 GALNT6 GAREM1 GAS2L3 GAST GCLC GEMIN2 GEMIN4 GEN1 GET1 GET3 GFM2 GFOD1 GFUS GGH GID8 GINM1 GINS1 GINS2 GIPC1 GJB2 GJB3 GJB5 GJB6 GJC1 GLA GLRX GMCL1 GMNN GNAQ GNB2 GNG10 GNG11 GNPDA2 GOLGA3 GOLM2 GOT1 GPAA1 GPALPP1 GPATCH11 GPBP1 GPN2 GPN3 GPR176 GPS1 GPSM2 GPX1 GPX2 GPX4 GPX8 GRINA GRN GRWD1 GSDME GSKIP GSN GSTCD GSTM3 GTSE1 GUK1 GXYLT2 H1-0 H1-1 H1-3 H1-5 H2AC6 H2AZ1 H2AZ2 H2BC12 H2BC9 H3-3A H3C2 H3C3 H4C3 H4C5 HACE1 HADH HAS2 HAT1 HAUS1 HAUS2 HAUS3 HAUS5 HAUS6 HAUS8 HDGFL3 HELLS HEPHL1 HERC4 HES1 HES2 HFE HIBCH HJURP HK1 HLA-C HLTF HM13 HMGB2 HMGB3 HMGN3 HMGN5 HMGXB4 HMMR HMOX2 HNRNPA0 HNRNPD HNRNPH1 HOXA3 HOXD11 HP1BP3 HPS1 HRAS HS3ST1 HSBP1L1 HSCB HSD17B11 HSD17B4 HSDL2 HSP90AA1 HSPA4L HSPE1 HYAL2 HYLS1 HYOU1 IBTK ID1 ID2 IDH3G IER3 IFI44 IFIT2 IFIT3 IFITM1 IFNAR1 IFRD2 IFT25 IFT57 IFT74 IFT80 IGF2BP3 IGFBP6 IKBIP IKBKE IL20RB IL32 IL4R IL6R IL7R IMMP1L IMP3 IMP4 IMPDH1 INCENP INHBA INIP INKA1 INTS11 INTS2 INTU IQGAP3 IRAK1 IRF2 IRF6 IRS2 ISG15 ISG20 ITGA5 ITGB3BP ITGB4 ITGB5 ITM2C ITPA ITPR3 JAGN1 JARID2 JTB JUP KANSL1 KAT2A KATNAL1 KCNK6 KCTD5 KCTD9 KDELR3 KIAA0586 KIF11 KIF14 KIF15 KIF18A KIF18B KIF20A KIF20B KIF22 KIF23 KIF2C KIF4A KLHL12 KLHL13 KLHL21 KLK5 KNL1 KNSTRN KNTC1 KPNA2 KREMEN1 KRT14 KRT15 KRT16 KRT17 KRT18 KRT19 KRT5 KRT6A KRT6B KRT6C KRT7 KRT8 KXD1 L3HYPDH LAD1 LAMA3 LAMB3 LAMC2 LAMTOR4 LAP3 LARS1 LBR LCLAT1 LCN2 LCORL LCP1 LGALS3 LGALS3BP LGALS7 LGALS7B LGMN LHFPL6 LIAS LIFR LIMCH1 LIMK2 LIN52 LIN54 LIN9 LMAN2 LMNA LMNB1 LNPK LPAR3 LPCAT4 LPIN2 LRPAP1 LRR1 LRRC1 LRRC28 LRRC40 LRRC41 LRRC49 LRRC8A LRRCC1 LRTOMT LSM10 LSM3 LSM4 LSM5 LSM7 LSR LTBR LURAP1L LY6D LY6E LYPD3 LYPLA2 LYPLAL1 LYRM7 LZIC MAD1L1 MAD2L1 MAEA MAF MAGI3 MAGOHB MALL MAN1B1 MAN2A1 MANEA MANF MAP1B MAP1LC3B MAP2 MAP2K2 MAP2K3 MAP7D1 MAPK13 MAPKAPK3 MAPRE2 MARCKS MASTL MAT2A MATN2 MCAM MCCC2 MCM10 MCM3 MCM4 MCM8 MCMDC2 MCRS1 MCTP1 MDH1 MDH2 MEAK7 MECR MED15 MED21 MED7 MED8 MELK MEST METTL14 METTL22 METTL23 MFAP2 MFAP5 MFSD1 MFSD12 MGAT1 MGLL MGME1 MIB1 MICAL2 MICOS10 MICU1 MID1 MIDN MIEN1 MIMS2 MIS18A MIS18BP1 MISP MIX23 MKI67 MKKS MLF2 MLH1 MLLT11 MLST8 MMD MMS22L MND1 MNS1 MOB1A MOB1B MOB3B MOCS2 MORC4 MORN2 MORN4 MOSPD2 MPG MPHOSPH9 MPLKIP MPP1 MPV17L2 MPZL3 MRE11 MROH1 MROH6 MRPL12 MRPL14 MRPL2 MRPL23 MRPL28 MRPL34 MRPL39 MRPL4 MRPL41 MRPL42 MRPL43 MRPL48 MRPL54 MRPL55 MRPS12 MRPS15 MRPS18A MRPS2 MRPS26 MRPS34 MRS2 MSH2 MSL1 MSRB1 MT1A MTBP MTF2 MTFMT MTFR2 MTHFD1 MTLN MTMR11 MTPN MTRF1 MTSS1 MTX1 MUL1 MVP MXD1 MYBBP1A MYBL1 MYBL2 MYC MYL12A MYL12B MZT1 MZT2A MZT2B N4BP2L2 NAA10 NADK2 NAPA NASP NAT10 NAV2 NCALD NCAPD2 NCAPD3 NCAPG NCAPG2 NCAPH NCBP2AS2 NCF2 NCLN NCOA7 NDC1 NDC80 NDEL1 NDST1 NDUFA11 NDUFAB1 NDUFAF3 NDUFB10 NDUFB11 NDUFB3 NDUFB7 NDUFS4 NDUFS6 NDUFS7 NDUFS8 NECTIN1 NEDD1 NEIL3 NEK1 NEK2 NELFCD NEMP1 NEU1 NFIA NFIB NFKBIA NFU1 NFX1 NFYB NGRN NHLRC3 NHP2 NIBAN2 NIF3L1 NIPSNAP2 NLRP10 NME1-NME2 NME3 NME7 NMRAL1 NMU NNMT NOB1 NOC2L NOC3L NOL12 NOL6 NOP14 NOP2 NOSIP NOSTRIN NPIPB3 NPIPB5 NR2F6 NRBP1 NREP NRG4 NRIP3 NRM NSD2 NSF NSUN5 NSUN6 NT5C NT5C3B NT5E NTHL1 NTMT1 NUBP2 NUCB2 NUCKS1 NUDT12 NUDT16L1 NUDT22 NUDT6 NUF2 NUP107 NUP155 NUP160 NUP205 NUP35 NUP37 NUP43 NUP50 NUP54 NUP62CL NUP85 NUPR1 NUS1 NUSAP1 NVL NXN NXT1 OAF OAS3 OAT OAZ1 OCLN OGFRL1 OGN OIP5 OMD ORAI1 ORC2 ORC3 ORC6 OSBPL2 OSGEPL1 OSR2 OTUD7B OXCT1 OXR1 OXTR P4HA1 P4HB PAAF1 PABIR2 PABPC4 PAICS PAM16 PANK2 PARP12 PARP2 PARPBP PATL1 PAXBP1 PBK PBX3 PCBD2 PCDH1 PCIF1 PCK2 PCLAF PCM1 PCNA PCYOX1L PDCD11 PDGFA PDIA5 PDLIM7 PDS5A PDS5B PDZD8 PEG10 PEMT PERP PET117 PFAS PFDN2 PFKL PFN1 PFN2 PGAM5 PGBD1 PGLS PGM2L1 PHB2 PHC2 PHF10 PHF11 PHF19 PHF3 PHF6 PHIP PHKB PHLDA2 PHLDA3 PHTF2 PHYHD1 PIEZO1 PIF1 PIGH PIGK PIGN PIGO PIGP PIGT PIK3CA PIMREG PISD PITHD1 PJA2 PKD2 PKP4 PLAAT3 PLAAT4 PLAUR PLBD1 PLCE1 PLEC PLEK2 PLEKHA3 PLEKHH2 PLEKHJ1 PLIN3 PLK1 PLK2 PLK4 PLLP PLOD3 PLPP2 PLS1 PLXNA1 PLXNA2 PLXNB2 PMAIP1 PMP22 PMS1 PNPO POC1A POC5 POLA1 POLA2 POLD2 POLD3 POLE2 POLE3 POLK POLQ POLR1C POLR2E POLR2I POLR2J POLR2L POLR3GL POP7 POR PORCN POT1 POU2F2 PPARG PPAT PPIC PPIH PPIL3 PPIL4 PPIP5K2 PPL PPME1 PPP1CA PPP1CC PPP1R11 PPP1R14B PPP2R1A PPP2R3C PPP2R5A PPP3CB PPP4C PPP6R3 PPRC1 PPWD1 PQBP1 PRC1 PRELID2 PRIM1 PRIM2 PRIMPOL PRKAR1B PRKD3 PRMT5 PRPF6 PRPS1 PRPS2 PRR11 PRSS8 PRTFDC1 PRXL2A PSEN2 PSIP1 PSMA6 PSMA7 PSMB10 PSMC3IP PSMD10 PSMD8 PSMD9 PSME3 PSRC1 PSTPIP2 PTBP2 PTEN PTGES PTGES2 PTGR1 PTGR2 PTGS1 PTHLH PTPA PTPN1 PTPN4 PTPRE PTPRS PTRHD1 PTTG1 PTX3 PUF60 PUS1 PVR PXDN PYCARD PYCR1 PYGB PYM1 QPRT QSER1 R3HDM2 R3HDM4 RAB11FIP1 RAB12 RAB13 RAB1B RAB25 RAB33B RAB7A RABAC1 RABGGTA RABIF RABL6 RAC2 RACGAP1 RAD17 RAD18 RAD21 RAD23A RAD51AP1 RAD51B RAD51C RAD54B RAD54L RALY RAMP1 RANBP1 RASSF7 RBBP5 RBBP8 RBL1 RBM15B RBP1 RBPJ RCCD1 RDM1 RDX RECQL RER1 REXO4 RFC1 RFC2 RFC3 RFC4 RFC5 RFESD RFFL RFLNB RFWD3 RFXANK RGS10 RGS2 RHBDD2 RHNO1 RHOBTB3 RHOC RHOD RHOG RHOT1 RIBC2 RIDA RIPOR1 RMI1 RNASE7 RNASEH1 RNASEH2A RNASEH2B RNF114 RNF128 RNF40 RNF5 RNF6 RNFT1 RNH1 ROMO1 RPA2 RPA3 RPE RPL13 RPL17 RPL18 RPL18A RPL28 RPL29 RPL35 RPL36 RPL39L RPL8 RPP25L RPP30 RPS10 RPS15 RPS17 RPS19 RPS19BP1 RPS2 RPS28 RPS4Y1 RPS6KA5 RPS9 RPUSD1 RPUSD4 RRAD RRBP1 RRM1 RRM2 RRP12 RRP8 RRP9 RSRC1 RSRC2 RTL8A RTN3 RTTN RUMY1 RUMY2 RUMY3 RUMY4 RUVBL1 S100A10 S100A11 S100A14 S100A16 S100A2 S100A3 S100A4 S100A6 S100P SAA1 SAAL1 SACK1A SACK1D SACK1F SACK1H SAMD12 SAMD8 SAMHD1 SAP30 SAPCD2 SAR1B SASS6 SAV1 SBDS SCAMP2 SCAMP3 SCAND1 SCAPER SCLT1 SCO2 SCPEP1 SDC1 SDCBP2 SDF4 SDR16C5 SDR39U1 SEC11C SEC13 SEC16A SEC24C SEC61A1 SEC61G SECISBP2 SELENOM SEMA3C SENP1 SENP7 SERINC2 SERPINB5 SERPINB7 SESN3 SFN SFR1 SFXN1 SGCB SGCE SGF29 SGO1 SGO2 SGTA SH2B3 SH3BGRL SH3BGRL3 SHCBP1 SIGMAR1 SIL1 SIN3A SIVA1 SKA1 SKA2 SKA3 SKP2 SLC20A2 SLC25A1 SLC25A11 SLC25A13 SLC25A28 SLC25A38 SLC25A39 SLC25A51 SLC25A6 SLC27A4 SLC2A1 SLC30A1 SLC31A2 SLC35A1 SLC35B2 SLC35C1 SLC35H1 SLC36A4 SLC37A2 SLC38A7 SLC39A1 SLC39A13 SLC39A4 SLC39A7 SLC39A8 SLC3A2 SLC52A2 SLC61A1 SLC6A15 SLC6A8 SLC7A5 SLC8A1 SLC9A1 SLF1 SLF2 SLFN11 SLFN12 SLFN13 SLPI SLX4IP SMARCA4 SMC1A SMC1B SMC2 SMC3 SMC4 SMIM11 SMIM22 SMURF2 SMYD3 SNAI2 SNAP47 SNAPC1 SNAPC5 SNRPG SNTB2 SNX16 SNX17 SNX2 SNX29 SNX8 SOD2 SOWAHC SOX15 SP4 SPAG5 SPARC SPC24 SPC25 SPDL1 SPHK1 SPIDR SPINT1 SPINT2 SPRR1A SPRR1B SPRR2D SPRYD3 SQOR SQSTM1 SRBD1 SRCAP SREK1 SRGAP2 SRM SRPRA SSNA1 SSR4 SSX2IP ST14 STAP2 STAT2 STAT3 STAT6 STAU2 STC1 STEAP1B STIL STMN1 STOML2 STON2 STX4 STXBP2 SUDS3 SUN1 SUN3 SUPT16H SUPT5H SURF2 SURF4 SURF6 SUV39H2 SUZ12 SYCP2 SYNE2 SYNGR2 SYS1 SYTL3 SZRD1 TACC3 TAF15 TAF1A TAF5 TAGLN2 TASOR TAX1BP3 TBC1D2 TBC1D31 TBC1D32 TBCB TBCC TBL3 TCF19 TCOF1 TENM2 TENM3 TENT5A TERF1 TERF2 TESMIN TEX264 TEX30 TFB1M TFG TFPI TGFA TGFB1I1 TGFBR1 TGIF1 TGIF2 TGM2 THAP3 THOC6 TICRR TIMCC TIMELESS TIMM13 TIMM21 TIMM22 TIMM44 TIMM50 TIMP1 TIPARP TIPIN TK1 TKT TLE1 TM9SF4 TMBIM1 TMED3 TMEM106C TMEM107 TMEM11 TMEM116 TMEM138 TMEM14A TMEM154 TMEM161A TMEM17 TMEM179B TMEM183A TMEM208 TMEM222 TMEM223 TMEM237 TMEM245 TMEM255A TMEM38B TMEM40 TMEM60 TMEM67 TMEM97 TMEM98 TMEM9B TMPO TMSB15B TMTC3 TNFAIP1 TNFAIP8 TNFRSF10D TNFRSF12A TNFRSF21 TNFSF10 TNKS2 TNS4 TOLLIP TOM1L1 TOMM34 TOMM5 TOP2A TOPBP1 TOR1A TP53 TP53RK TPD52L2 TPGS2 TPPP3 TPR TPRA1 TPRG1L TPRKB TPX2 TRAK2 TRAP1 TRAPPC11 TRAPPC13 TRAPPC3 TRAPPC8 TREX1 TRIB3 TRIM26 TRIM29 TRIM37 TRIM5 TRIM59 TRIM69 TRIP13 TRIP6 TRMT10C TRMT11 TROAP TRPC4AP TRPT1 TSC2 TSC22D1 TSLIG1 TSPAN1 TSPAN7 TSPO TSSC4 TTC21B TTC33 TTC39C TTC9C TTF2 TTK TTLL12 TUBA1B TUBB6 TUBD1 TUFM TUT4 TWF1 TWF2 TWIST1 TYMS UACA UBE2C UBE2E3 UBE2J2 UBE2T UBIAD1 UBL7 UBR7 UBXN1 UBXN7 UCHL1 UCHL5 UCKL1 UGP2 UHRF1 UHRF2 UIMC1 UPF1 UPF3B UPP1 UQCRC1 URGCP USE1 USP1 USP13 USP36 VARS1 VBP1 VCF2 VCPKMT VEGFA VMA22 VOPP1 VPS28 VPS29 VPS37B VPS4A VPS9D1 VRK1 VSIG10 WARS1 WASF2 WDHD1 WDR13 WDR18 WDR4 WDR41 WDR45 WDR45B WDR46 WDR73 WDR76 WEE1 WHR1 WNT3 WNT5B WNT7A WSB1 WTAP WWOX XG XPO1 XPO6 XRCC2 XRCC4 XRCC5 XTBD1 YARS2 YIF1A YIPF1 YIPF2 YIPF3 YKT6 YWHAH ZBED2 ZC2HC1A ZCCHC17 ZDHHC12 ZDHHC4 ZDHHC9 ZER1 ZFAND2A ZFPL1 ZFYVE16 ZFYVE21 ZMYM1 ZMYND8 ZNF133 ZNF140 ZNF165 ZNF22 ZNF273 ZNF440 ZNF622 ZNF680 ZNF761 ZNF827 ZNG1E ZNHIT1 ZNHIT3 ZNRD2 ZRANB3 ZWILCH ZWINT ZYX
